Paper: PMC11894439
Gene lists read by software from the paper's tables and supplementary files (Rummagene). Names were converted to human gene symbols, whatever the organism studied; row order is not kept.

Column: CAM4-14-e70732-s002.docx-0-Gene_Symbol
Genes (89): ACTB, APC, B2M, BRMS1, CCL7, CD44, CD82, CDH1, CDH11, CDH4, CDH6, CDKN2A, COL4A2, CST7, CTBP1, CTNNA1, CTSK, CTSL, CXCL12, CXCR2, CXCR4, DENR, EPHB2, ETV4, EWSR1, FAT1, FGFR4, FLT4, FN1, FXYD5, GAPDH, GNRH1, HGF, HPRT1, HPSE, HRAS, HTATIP2, IGF1, IL18, IL1B, ITGA7, ITGB3, KISS1, KISS1R, KRAS, MCAM, MDM2, MET, METAP2, MGAT5, MMP10, MMP11, MMP13, MMP2, MMP3, MMP7, MMP9, MTA1, MTSS1, MYC, MYCL, NF2, NME1, NME4, NR4A3, PLAUR, PNN, PTEN, RB1, RORB, RPLP0, RPSA, SERPINE1, SET, SMAD2, SMAD4, SRC, SSTR2, SYK, TCF20, TGFB1, TIMP2, TIMP3, TIMP4, TNFSF10, TP53, TRPM1, TSHR, VEGFA
